Paper: PMC12120833
Gene lists read by software from the paper's tables and supplementary files (Rummagene). Names were converted to human gene symbols, whatever the organism studied; row order is not kept.

Column: RA-015-D5RA02269J-s001.pdf-4-Unnamed_5
Genes (6): RPS16, RPS17, RPS18, RPS19, RPS20, RPS21
